Gene lists read by software from the paper's tables and supplementary files (Rummagene). Names were converted to human gene symbols, whatever the organism studied; row order is not kept.

Genes (47): GABRA2, FOSL2, TAC1, EIF4EBP2, GBA1, BDNF, PENK, CHRM1, SLC6A11, NR4A3, MPDZ, ABHD4, JUN, GABRD, FOXN3, GABRG2, NPY2R, ASNS, CAPZB, SPP1, TMEM165, NTRK2, TIMP2, GABBR1, TH, NPY, GABRB1, DDX5, GABRB2, PRKCE, GNG12, MAN1A2, PDZRN3, MAPK14, PURB, PDAP1, ATP8A1, LAMB1, PBX1, CLIC4, PPP1R1B, CCK, NTSR2, GSK3B, CCKBR, PC, GPRC5B
Column: 1471-2164-13-S8-S16.nxml--Gene_symbol
Caption: As presented above and detailed in Table **5**  47 genes with ranked score ≥ 2 using weighting score matrix 3TAC1JUNGABRB1GABRA2CCKBRCCKTMEM165TIMP2THSPP1SLC6A11PURBPRKCEPPP1R1BPENKPDZRN3PDAP1PCPBX1NTSR2NTRK2NR4A3NPYNPY2RMPDZMAPK14MAN1A2LAMB1GSK3BGPRC5BGNG12GBAGABRG2GABRDGABRB2GABBR1FOXN3FOSL2EIF4EBP2DDX5CLIC4CHRM1CAPZBBDNFATP8A1ASNSABHD4

Paper: PMC3535715
